Paper: PMC4924856
Gene lists read by software from the paper's tables and supplementary files (Rummagene). Names were converted to human gene symbols, whatever the organism studied; row order is not kept.

Column: pone.0157768.s010.xls-48h_vs_0h_up_0_6-Gene_Symbol
Caption: time points, 500 and 435 genes were commonly up- or down-regulated (S1A Fig and **S1 Table**)  Genes differentially expressed in chick BP 48 or 72 hrs after gentamicin treatment.The listed included redundant probesets for some genes, i.e. genes that were represented multiple times by different probesets.(XLS)  Click here for additional data file
Genes (497): AADAC, ABHD2, ABTB3, ACAD9, ADCYAP1R1, AFG1L, AHCTF1, AMBP, AMPH, ANK3, ANKIB1, ANKS1B, ANTXR2, ANXA13, ANXA2, APPL2, ARFGAP3, ARHGAP24, ARHGAP29, ARL13B, ARL15, ARRDC3, ASPH, ASPHD2, ATAD2, ATAD3B, ATF3, ATP11B, ATP4B, ATPAF1, AURKA, B4GALT1, BAG3, BARX2, BBS9, BCAR1, BDNF, BLOC1S6, BMP4, BMP6, BNIP2, BRCA1, BRSK2, BTBD8, CABLES2, CALB2, CALCRL, CASP3, CAST, CAVIN1, CCDC73, CCDC77, CCDC91, CCL20, CCN1, CCNA1, CCND3, CD109, CD44, CD83, CDC37L1, CDC42EP3, CDC5L, CDH13, CEBPB, CENATAC, CENPC, CENPF, CENPU, CEP152, CEP290, CEP78, CERS3, CERS4, CFAP251, CHCHD7, CHD1, CHGA, CHIC2, CHST8, CIAPIN1, CKAP2, CMBL, CMTM4, CMTM6, CNTN3, COQ3, COQ6, COTL1, CPNE8, CPZ, CRYAB, CWC27, CWF19L2, CXCR4, DACT2, DARS1, DCLK1, DCTD, DCUN1D3, DDI2, DDX17, DDX24, DDX27, DDX47, DECR1, DGCR8, DHFR, DHX8, DLGAP5, DLK1, DNAAF4, DNAAF5, DNAH9, DNAJA3, DNAJC24, DNALI1, DNTTIP2, DRC11, DRC7, DTX3L, DUSP29, DYDC1, DYNLT2, DZIP1, E2F1, EGR1, EIF2AK2, EIF3E, ENO2, ENPP7, ENTPD3, EPC1, ERBB4, ERC1, ERCC6, ERICH1, ETNK1, EVL, EYA4, F2RL1, F2RL2, FANCG, FAP, FAT2, FBXL13, FEM1C, FGF13, FGF18, FGF3, FKBP1B, FNBP1L, FOXN4, FOXP1, FUNDC2, FXN, FXR1, GABARAPL1, GADD45G, GAK, GALNS, GCHFR, GDAP1L1, GGT1, GKAP1, GMDS, GNA13, GNAT3, GPR137C, GPR22, GRAMD2B, GRIA2, GRID2, GRK6, HAL, HBEGF, HERC1, HERC4, HES6, HHIP, HIVEP2, HMGA2, HMGB2, HPRT1, HSF2, HSPA1A, HSPH1, HTR2C, ICE2, IFIT5, IFT81, IGSF11, IL20RA, IL22RA1, INCENP, INPP5F, INTS8, IRF1, IRF7, ITGB3, ITIH5, IVNS1ABP, JAKMIP2, JCHAIN, KCNAB1, KCNF1, KCNH7, KCNIP4, KCNJ2, KCNMA1, KDM1A, KHDRBS2, KIF15, KIF18A, KIF25, KLF10, KLF13, KMT5B, KRT20, KTI12, KTN1, LAPTM5, LCAT, LMNB1, LONP1, LPIN2, LRP11, LRRC42, LRRN3, LTC4S, LTK, LYAR, LYST, LZTFL1, MAF, MAP1B, MAP6, MDN1, MED31, METTL15, MFHAS1, MGAT3, MIX23, MLF1, MLH1, MLLT3, MMP16, MOB1B, MORC3, MPHOSPH10, MRPL50, MRPS18C, MRPS27, MRPS35, MSH3, MT2A, MYBBP1A, MYBL1, MYNN, MYO1E, MYOF, MYOT, MYT1L, NDUFAF2, NDUFAF5, NEB, NEFM, NEGR1, NEK9, NFKBIA, NIN, NLN, NME5, NOM1, NPRL3, NPTX2, NPY, NR1H4, NR2C2, NRBP1, NRBP2, NRXN1, NSD3, NSF, NUAK2, NXN, OASL, ODC1, OPN4, OPN5, P2RY6, PA2G4, PACRG, PALS1, PARP12, PARP14, PARP9, PCBD1, PCBP2, PCDH15, PCGF5, PCM1, PCSK5, PCYT1B, PDCD2, PFDN1, PHLDA2, PIGQ, PLA2G15, PLAU, PLB1, PLCB4, PLCH2, PLEK2, PLEKHH2, PM20D2, PNPLA8, POLB, POLD3, POLR1B, POSTN, PPAT, PPM1F, PPP2CA, PRKAR1B, PRKDC, PRPSAP1, PRRX1, PTAR1, PTBP3, PTGFR, PTN, PTPRR, PUS1, PYCR2, RAB21, RAB31, RAD50, RAD51B, RALB, RALYL, RANBP2, RAVER2, REV3L, REXO1, RGS7, RGS9, RHOBTB1, RHOQ, RIBC2, RIDA, RIOK2, RO60, RPL24, RPN2, RRM2, RSPH1, RSRC1, RTEL1, RTN1, RTN4R, SACS, SART3, SBNO2, SCAMP4, SCFD2, SCLT1, SCN8A, SCN9A, SECISBP2, SEMA3C, SERPINE2, SESN3, SETD7, SH3BGR, SH3BGRL2, SHQ1, SLBP, SLC16A8, SLC1A6, SLC22A3, SLC35F2, SLC37A2, SLC3A1, SLC4A1AP, SLMAP, SMAD5, SNAPC5, SNRPA1, SNRPC, SNRPF, SNX16, SORBS2, SORCS2, SPAG6, SPATA17, SPCS1, SPRY1, SREK1, SRFBP1, SRP54, ST7L, STAC, STK25, STK32C, STN1, SUCNR1, SUMO1, SVOPL, SYNGR3, SYT1, TAB3, TAF1, TC2N, TCERG1L, TCF12, TDRD1, TEKT4, TENM2, TES, TESC, TEX2, TEX9, TFAP2A, TFB2M, TGFBR3, THADA, THAP9, THBS2, THOC2, THUMPD1, THYN1, TIAM2, TKT, TLNRD1, TM2D2, TMC2, TMCC2, TMEM131, TNFRSF13B, TNNC1, TNNC2, TNPO1, TOP2A, TOP3B, TOPBP1, TP53I3, TPBG, TPH2, TRIM36, TRIT1, TRMT5, TTC33, TTF2, TUBB6, TULP3, UBAP2, UBE2J2, UBE2T, UBE4B, UBQLN1, UBR1, UGCG, UMODL1, UPF2, USP15, USP18, UTP11, UTP15, VIM, VIP, VPS26B, VWA5A, WDR12, WDR37, WDR76, WIF1, WNK1, WNT16, WNT5A, WNT8A, XKR7, XPC, XRCC4, YPEL1, YTHDC2, ZBTB8A, ZCCHC2, ZFR, ZMAT5, ZMYM3, ZMYM4, ZNF106, ZNF384, ZNF385B, ZNF513, ZNF622

Column: pone.0157768.s010.xls-72h_vs_0h_up_0_6-Gene_Symbol
Genes (1147): AADACL2, AASDH, AASDHPPT, ABAT, ABHD2, ACAD9, ACAP2, ACOT9, ACP1, ACP3, ACTR5, ACTR6, ADAMTS5, ADAMTS6, ADCYAP1R1, ADD1, ADNP, ADRM1, AGGF1, AGR2, AHI1, AKAP10, AKT1, ALDH1A3, ALG3, ALKBH2, AMACR, AMBP, AMPH, ANAPC7, ANGPTL2, ANK2, ANK3, ANKDD1B, ANKRA2, ANKRD22, ANKS6, ANLN, ANO3, ANXA13, ANXA7, AP1AR, AP1G1, APC, APOA1, AQP1, AQP12A, AQR, ARB2A, ARFGAP3, ARFGEF1, ARHGAP19, ARHGAP42, ARID4B, ARL13B, ARL6, ARMC3, ASB5, ASPH, ASPM, ATAD2, ATAD3A, ATAD5, ATF3, ATG10, ATG13, ATG7, ATP11B, ATP13A2, ATP1A1, ATP8A2, ATRNL1, AUH, AURKA, AVP, B3GALNT2, B3GNT7, B4GALT1, BACH1, BAMBI, BARD1, BBS9, BCL9, BDNF, BEND6, BICD1, BICDL1, BLOC1S6, BLTP3B, BMP6, BMS1, BORA, BRCA1, BRCA2, BRD10, BRIX1, BRWD1, BTF3, BUB1, BUB1B, C8A, CA7, CACNA1B, CACNB4, CALB2, CALCRL, CAMK2D, CAPN2, CAPN9, CASP2, CAST, CAVIN4, CCDC107, CCDC112, CCDC15, CCDC39, CCDC77, CCDC88C, CCDC91, CCN1, CCNA2, CCNB2, CCND3, CCNE1, CCNH, CCNJL, CCT3, CCT6A, CD109, CD83, CDC14B, CDC20, CDC45, CDCA3, CDCA7L, CDH13, CDH18, CDH4, CDH7, CDH8, CDK1, CDK19, CDK2AP1, CDK5RAP2, CDK6, CDKN2A, CDT1, CENPC, CENPE, CENPF, CENPH, CENPI, CENPK, CENPL, CENPM, CENPP, CENPU, CENPW, CEP128, CEP152, CEP290, CEP43, CEP44, CEP78, CERS3, CERS6, CFAP144, CFAP251, CFAP44, CFAP57, CGAS, CHD1, CHGA, CHGB, CHIC2, CHMP5, CHORDC1, CHRNA1, CHRNA10, CIBAR1, CITED2, CKAP2, CKAP5, CKS1B, CLGN, CLIP1, CLIP2, CLSTN2, CLTA, CMBL, CNDP1, CNGB3, CNKSR3, CNOT6, CNTN3, COBLL1, COG3, COL27A1, COPS5, CORO2A, CPAP, CPE, CPZ, CRADD, CREB3L2, CRELD2, CRHR2, CRYM, CTBP1, CTDP1, CUEDC1, CUL1, CWC27, CWF19L2, CXCR4, CYLD, CYP1B1, CYP24A1, DAB1, DACT2, DAPK1, DAPK2, DARS2, DAW1, DBF4, DBR1, DCAF12, DCAF13, DCAF7, DCBLD1, DCK, DCLK1, DCLK2, DCLRE1C, DCP2, DCSTAMP, DCTD, DCTN5, DCUN1D3, DDAH1, DDHD1, DDHD2, DDT, DDX24, DDX27, DDX47, DEPDC1B, DEUP1, DGCR8, DGKQ, DGUOK, DHFR, DHX30, DHX33, DIAPH3, DIS3L, DISC1, DLGAP5, DLK1, DNA2, DNAAF1, DNAAF2, DNAAF5, DNAH10, DNAH9, DNAI1, DNAI4, DNAI7, DNAJA4, DNAJB4, DNAJB6, DNAJC19, DNAJC24, DOCK3, DOCK9, DOP1A, DPH5, DPP6, DRC10, DRC7, DSC2, DTL, DTWD2, DUS2, DYDC1, DYM, DYNC2LI1, DZIP1, E2F1, E2F8, ECT2, EFNB1, EFR3A, EGR1, EHBP1, EHF, EHHADH, EIF1AY, EIF2AK4, EIF3A, EIF6, ELFN1, ELMOD1, ELP1, EME1, EML1, EML5, ENKUR, ENPEP, ENPP7, ENTPD4, ERAP1, ERC1, ERCC6L, ERI1, ESPN, ESRRG, EVA1A, EVI5, EVL, EXD2, EXOC2, EYA1, EYA4, FABP7, FAM171A1, FAM184A, FAM20A, FAM81A, FAM91A1, FANCC, FANCD2, FANCG, FANCM, FAT1, FAT2, FAT3, FBXL13, FBXL17, FBXO22, FBXO39, FBXO8, FDPS, FEM1C, FEN1, FER, FGF10, FGF13, FGF3, FGFR2, FIGNL1, FKTN, FLT1, FN3KRP, FNBP1L, FNDC3A, FOXK2, FRY, FRYL, FSD1L, FUT9, FXN, FXR1, FZD8, G2E3, G6PC2, GABARAPL1, GADD45B, GALNS, GALNT5, GATM, GBA2, GCC2, GCG, GCHFR, GCNT1, GCNT7, GKAP1, GLDN, GLIS2, GLRB, GLT1D1, GLT8D1, GNAT3, GNB1L, GNG2, GNPTAB, GOLGA1, GOLGA3, GOLGA4, GPBP1, GPBP1L1, GPC1, GPC5, GPR137C, GPR22, GRAMD2B, GRIA2, GRIA3, GTF2H4, GTF2I, GTSE1, GXYLT1, HACE1, HARBI1, HAS2, HASPIN, HAUS1, HAUS6, HAUS8, HBEGF, HCK, HDX, HEBP2, HECTD2, HELLS, HELQ, HERC4, HES6, HJURP, HMGB2, HMGCR, HMGN3, HNMT, HNRNPM, HOOK1, HSDL2, HSF2, HSPA13, HSPA2, HSPA4L, HTATSF1, HTR1B, HTR2B, HUS1, HYLS1, IFFO2, IFT74, IFT88, IGSF11, IKBIP, INCENP, INPP5F, INTU, IPO11, IQCH, IQUB, IRF1, ITCH, ITGB3, ITGB3BP, ITGB6, ITPR1, ITPR2, JAKMIP2, JPH3, KAT6A, KATNAL2, KCNAB1, KCND2, KCNF1, KCNG4, KCNIP4, KCNJ15, KCNJ2, KCNMA1, KCTD6, KDM3B, KDM4B, KHDRBS2, KIAA0825, KIAA1217, KIAA1549, KIF11, KIF14, KIF15, KIF16B, KIF18A, KIF1B, KIF20A, KIF23, KIF2C, KIF4A, KIF6, KLF11, KLF13, KLF6, KLHDC2, KMT5B, KNTC1, KPNA2, KPNA5, LACTB2, LAP3, LARP4B, LARS1, LARS2, LCAT, LCORL, LECT2, LFNG, LGI1, LGR4, LHX3, LHX8, LIN7B, LMBRD1, LMNA, LMNB1, LMNB2, LONP1, LONP2, LOXHD1, LPGAT1, LPL, LRRC41, LRRC42, LRRFIP1, LRRK1, LRRN1, LSP1, LTC4S, LTK, LTO1, LUC7L3, LY75, LYAR, MACC1, MAD2L1, MADD, MAN1A2, MAOA, MAP1B, MAP2, MAP2K5, MAP3K2, MAP6, MAPK8, MAPKAPK3, MARCKS, MARVELD2, MCM2, MCM3, MCM4, MCM5, MCM6, MCTP1, MDFIC, MDN1, MEAK7, MED18, MED26, MEGF11, MEIG1, MERTK, METTL15, MGARP, MIA3, MICU2, MINPP1, MIS12, MLC1, MLH1, MLIP, MLLT3, MMP16, MOCOS, MORC3, MPC2, MPHOSPH10, MPP7, MRE11, MRPL17, MRPS27, MRPS35, MRTFB, MSH3, MSN, MTCL1, MTFR2, MTHFD2, MTHFD2L, MTMR3, MTOR, MTREX, MTUS2, MXD4, MYBL1, MYC, MYCBP2, MYCBPAP, MYEF2, MYLK3, MYLK4, MYO10, MYO1E, NAA35, NAA50, NADK, NAPG, NARF, NASP, NAV3, NBAS, NBEA, NCAM2, NCAPD2, NCAPG, NCAPH, NCOR1, NDC1, NDC80, NDP, NDUFC1, NEDD4L, NEFL, NEFM, NEK2, NF2, NFASC, NFIB, NFX1, NFYA, NFYB, NGLY1, NID1, NIN, NKTR, NLGN4X, NLN, NNT, NOG, NOL6, NOM1, NPHP3, NPM1, NPPB, NPTX2, NPY, NR2C2, NRAP, NRXN1, NRXN3, NSD2, NSFL1C, NSUN2, NT5C2, NTRK2, NUDCD1, NUF2, NUP133, NUP98, NUSAP1, NVL, NXNL2, ODAD2, ODC1, OFD1, OGA, OGDHL, OIP5, OLA1, OLFM4, OLFML2B, OPN4, ORC6, OSBPL8, OSGIN1, OTUD7B, OXR1, PACRG, PACS2, PAIP1, PAK5, PANX2, PARVA, PASK, PBK, PBX4, PCBP3, PCCA, PCDH15, PCM1, PCNA, PCSK5, PCYT1B, PDCD2, PDCD2L, PDCD7, PDE10A, PDE4B, PDE4D, PENK, PER3, PEX10, PFDN1, PGGT1B, PGR, PHACTR2, PHAX, PHF6, PI4K2B, PIAS2, PIEZO2, PIGG, PIGV, PIK3C3, PIK3CA, PIK3R3, PITRM1, PKD2L2, PKN2, PLA2G15, PLA2R1, PLAU, PLCB1, PLCB4, PLCH2, PLD1, PLEK, PLEK2, PLEKHH2, PLIN2, PLK1, PLPPR5, PLXNA4, PM20D2, PML, PNPLA4, PNPLA8, POC5, POGLUT1, POLD3, POLQ, POLR1E, POLR3B, POMP, POP1, PPFIA1, PPIF, PPP6R3, PPWD1, PRC1, PRIM2, PRKAR1B, PRKDC, PRORP, PROX1, PRPSAP2, PRR14L, PRRC1, PRTG, PSMA2, PTCD2, PTDSS2, PTGFRN, PTMS, PTP4A1, PTPN4, PTPRA, PTPRE, PTPRR, PTTG1, PYCR2, RAB21, RAB27A, RAB31, RAB36, RAB3C, RAB8A, RABEPK, RABGAP1, RAC1, RACGAP1, RAD18, RAD50, RAD51B, RAD52, RALB, RALGPS2, RAMP3, RANBP1, RANBP9, RASA1, RASA3, RASEF, RASSF5, RAVER2, RBBP6, RBL1, RBL2, RBM17, RBM45, RCBTB1, RCL1, RDH10, RECK, RERG, REV3L, RFX7, RGS7, RGS9, RHOG, RHOQ, RIBC2, RIF1, RIOK1, RIOK2, RLN3, RMI1, RND3, RNF170, RNF20, RO60, ROBO2, ROR1, ROS1, RPGR, RPGRIP1L, RPL21, RPN2, RPS28, RPS6KA6, RRAGD, RRBP1, RREB1, RRM2, RSBN1L, RSF1, RSPH1, RTKN2, RTN1, RTN4R, RTTN, RUMY1, RUNDC3B, RYR2, SACK1D, SACS, SAMD13, SAR1B, SART3, SATB1, SCAF11, SCAMP1, SCGN, SCLT1, SCML2, SCN9A, SCYL2, SEC23A, SECISBP2, SECISBP2L, SEMA3C, SEMA6A, SERINC5, SERPINI1, SETBP1, SETD7, SFRP1, SGCG, SGMS2, SGO1, SGPP1, SGTB, SH3BGRL2, SH3GL3, SHISAL2A, SHQ1, SHROOM1, SHROOM3, SINHCAF, SKA3, SKIC3, SKIC8, SLAIN1, SLBP, SLC12A2, SLC12A7, SLC16A3, SLC16A6, SLC16A8, SLC1A3, SLC1A4, SLC1A6, SLC22A3, SLC25A13, SLC26A1, SLC26A5, SLC30A5, SLC35A3, SLC37A2, SLC38A7, SLC4A4, SLC6A4, SLF1, SLK, SLN, SMAD2, SMAD5, SMAP1, SMC2, SMC4, SMC6, SMOC2, SMTNL2, SNCAIP, SNX13, SNX16, SNX30, SOWAHC, SOX4, SP3, SPAG6, SPARCL1, SPAST, SPATA17, SPATA4, SPECC1L, SPEF2, SPG11, SPICE1, SPOPL, SPTBN5, SPTLC1, SREK1, SREK1IP1, SRFBP1, SRGAP1, SRMS, SRP54, SSB, ST13, ST3GAL3, STAC, STAG1, STAT1, STC2, STIL, STK11, STK39, STMN1, STOM, STXBP3, STXBP5, SUCNR1, SUMO1, SWT1, SYNJ2BP, SYT4, TACC3, TADA1, TAFA1, TAFA4, TAMM41, TARP, TARS1, TASOR, TBC1D23, TBC1D2B, TBC1D8, TBC1D9B, TBCA, TBL1X, TCF12, TDRD12, TDRD3, TDRD9, TEAD4, TECPR1, TEKT1, TEKT4, TENM2, TENT2, TENT4A, TENT5C, TERB1, TERF1, TESC, TET2, TEX9, TFDP2, TFPI, TGIF1, THBS2, THRB, THSD7B, THUMPD1, THYN1, TINAG, TIPIN, TK1, TKT, TLK1, TLL2, TLNRD1, TM2D2, TM6SF1, TMC2, TMCC1, TMCC2, TMEFF1, TMEM100, TMEM121, TMEM164, TMEM184B, TMEM81, TMOD2, TMOD3, TMTC1, TMTC2, TMTC4, TNFAIP1, TNFAIP3, TNNC1, TNPO1, TNS3, TOP2A, TOX3, TP53I3, TPBG, TPPP2, TPX2, TRAF3, TRAF6, TRAPPC3L, TRHR, TRIM14, TRIM36, TRIM37, TRIM59, TRIO, TRIP13, TRMT2A, TRMT6, TRPC1, TRPC4, TRPC7, TRPV3, TRPV6, TSEN54, TSHZ3, TSLIG3B, TSPAN14, TTC14, TTC33, TTC8, TTF2, TTK, TTLL9, TUB, TUBA8, TUBB6, TULP3, TUT7, TWF2, TXNDC5, TXNDC9, UACA, UBA2, UBA5, UBAP2L, UBE2J2, UBE2K, UBE2T, UBQLN1, UBR4, UBXN7, UFL1, UFSP2, UGCG, UGDH, UGGT2, UNC5C, UNC5D, UPF2, UPF3B, URI1, USP1, USP18, USP30, USP38, USP44, USP47, UTP15, UTP25, VAPA, VASH2, VCL, VEGFD, VPS13A, VPS26B, VPS50, VRK1, VWA5A, WAC, WASHC1, WASHC5, WDFY1, WDFY3, WDR26, WDR33, WDR36, WDR37, WDR41, WDR70, WDR76, WDR77, WDR91, WDTC1, WNT5A, XPA, XPC, XPNPEP2, XPO4, XRCC4, XRCC5, XYLT1, YES1, YTHDC2, YWHAZ, ZBED4, ZBTB10, ZBTB43, ZBTB49, ZBTB7C, ZC4H2, ZCCHC2, ZDHHC21, ZDHHC3, ZFAND5, ZMAT5, ZMYND19, ZNF106, ZNF143, ZNF236, ZNF385B, ZNF407, ZNF507, ZNF592, ZNF618, ZNF654, ZNF800, ZNF804A, ZP2, ZPLD1, ZXDC

Column: pone.0157768.s010.xls-48h_vs_0h_dn_0_6-Gene_Symbol
Genes (644): AACS, ABCA12, ABCA13, ABCA5, ABCC4, ABCC9, ABHD12, ABI1, ACBD7, ACSBG2, ACSL5, ACSS3, ACTR3B, ADAMTS1, ADAMTSL1, ADAT1, ADCYAP1, ADGRB1, ADGRL2, ADH1C, ADIPOQ, ADIPOR1, AFAP1, AGPAT5, AK1, AK5, AKAP12, AKAP8, ALDH1A2, ALG13, ALG3, AMD1, AMFR, AMMECR1, ANGPTL1, ANK3, ANKRD24, ANKRD46, ANO5, ANP32E, APBA1, APBB2, AQP5, AQP7, ARFGEF3, ARG2, ARHGAP12, ARHGAP42, ARID2, ARID4B, ARL2BP, ARSH, ASB18, ASPN, ATF6, ATP11A, ATP13A4, ATP13A5, ATP2A3, ATP2B1, ATP2B4, ATP5F1C, ATP5MC1, ATP5MF, ATP6V0D2, ATP6V1A, ATP6V1C2, ATP8B1, ATXN7L1, AUTS2, AVL9, BABAM1, BAP1, BCAS1, BCHE, BCL11A, BCOR, BLOC1S4, BLVRA, BMP7, BPTF, BRD8, BRWD1, C1QTNF6, C2CD5, C4A, CA2, CA5B, CAB39L, CACNA1D, CACNA2D1, CALD1, CAMK1D, CAPN3, CASC3, CASK, CASP1, CCDC148, CCDC3, CCDC71, CCDC80, CCK, CCN2, CCNI2, CD200R1L, CD81, CDC27, CDH10, CDH20, CDH4, CDH5, CDK8, CDKL2, CDR2, CDS1, CEMIP, CENPI, CENPO, CEP128, CEP170, CEP170B, CFAP43, CFC1B, CHD6, CHDH, CHN2, CHODL, CHRNA7, CHRNA9, CIAO3, CLDN25, CLDN5, CLEC3B, CLGN, CLK1, CLSTN3, CMTM3, CNMD, CNST, CNTN6, COCH, COL11A1, COL12A1, COL1A1, COL1A2, COL3A1, COL4A2, COL4A6, COL9A1, COLGALT2, COPS7B, COX19, COX7A2, CPD, CRISP2, CRISPLD1, CRYBG3, CRYZ, CSGALNACT1, CSNK1G1, CSRNP1, CSRP1, CSRP2, CSTF2, CTNNA1, CTNNAL1, CTNND2, CTSS, CUZD1, CWH43, CXCL12, CYB5R5, CYTL1, DCLK3, DCN, DCUN1D4, DCX, DDX19B, DDX24, DDX50, DENND4A, DEPDC1, DHX30, DIPK1B, DIPK1C, DIS3L, DISP3, DLC1, DNAJC13, DNAJC18, DNAJC9, DOCK8, DPAGT1, DPP10, DPP4, DPYSL3, DSCAM, DUSP19, DYNC1I1, DYTN, EARS2, EDNRA, EDNRB, EEIG1, EFCAB5, EFR3A, EFTUD2, EIF2B3, EIF4ENIF1, EIF4G2, EIPR1, ELAPOR2, EMC1, EMP1, ENO1, ENPP2, ENPP4, ENTPD8, EPG5, EPHB6, EPS15, EPYC, ERLIN1, ERO1B, ESRP1, EXOSC1, EXTL3, F8, FABP3, FABP6, FAM114A1, FAM13A, FAM13C, FAM168A, FAM184A, FANCA, FAS, FBXO33, FECH, FGFR2, FGFR3, FGL1, FHL2, FIBIN, FKBP5, FKBP9, FLI1, FN1, FOXP2, FSTL5, FYB1, FZD6, G0S2, GABBR2, GADL1, GALNT9, GBGT1, GCAT, GCLC, GGT7, GK, GLA, GLB1, GLRA3, GNA12, GNPTAB, GPAM, GPM6B, GPR160, GPR162, GRIK1, GSTA3, GTF2H4, GUCY1A2, GUSB, HACL1, HBG2, HDAC1, HDAC10, HEBP2, HES5, HESX1, HIP1R, HK3, HMOX1, HNMT, HNRNPDL, HS6ST3, HTRA3, IGDCC4, IGFBP4, IGSF21, IL15, IL18, IL1R1, IL1RAP, IL23R, INSC, ITGA9, ITM2C, JAG1, KALRN, KBTBD8, KCNMB2, KCTD3, KDELR3, KIF14, KIF4A, KIT, KLF2, KMT5A, LAMA2, LAMA5, LAMB1, LAMP2, LATS1, LCN8, LDB2, LGMN, LHFPL5, LIMCH1, LMBR1, LMCD1, LPCAT3, LPP, LRCH2, LRFN5, LRIG1, LRP2, LRRFIP1, LSM11, LUM, LY6E, MAF, MAOA, MAP2, MAP3K7, MAPK1, MAPK12, MAST2, MBOAT2, MBP, MCF2L, MGLL, MGP, MICAL3, MLST8, MMD2, MMP11, MMS22L, MOV10L1, MPRIP, MRPL3, MRPS28, MSN, MTHFR, MTM1, MTMR10, MTMR3, MTRR, MYH11, MYO3A, MYOF, MYT1, NANS, NAT9, NBL1, NBR1, NCF4, NCOA2, NDST2, NELL2, NES, NGFR, NID1, NIPA1, NIT2, NKX6-1, NOTCH2, NR0B1, NRBP2, NRG4, NRIP3, NSDHL, NSUN3, NTM, NWD2, NXPH3, OC90, OCLN, ODF2L, OGFRL1, OGN, OGT, OLAH, OLFML2A, OLFML2B, OPHN1, OSBPL3, OSMR, OTOA, OVCH2, OXCT1, PANK4, PAOX, PAPSS1, PAPSS2, PASK, PCDH10, PCDH9, PCSK5, PCSK7, PCYOX1, PDCD4, PDE3B, PDGFD, PDGFRA, PDHA1, PDIA3, PEX1, PFKM, PIK3R1, PITX2, PIWIL1, PLBD1, PLEKHB1, PLEKHG1, PLK2, PLN, PLP1, PMP2, PMP22, PNISR, PNO1, POFUT2, POLA1, PPEF1, PPFIBP2, PPL, PPM1K, PPP2R3A, PRDM4, PRDX6, PROS1, PRPF6, PRPSAP1, PRR5, PRSS23, PSEN1, PTBP2, PTH1R, PVALB, PYGB, PYROXD2, RALGAPA1, RASAL2, RASL11B, RASSF2, RASSF9, RBP7, RCBTB1, REL, RELL1, RET, RFTN2, RGL1, RGS5, RHOG, RHOU, RIMBP2, RNF7, RPE65, RPLP2, RPP25, RPS14, RPS6KA2, RRM1, RYK, S100B, SAV1, SCLT1, SCN2A, SDC2, SDR16C5, SDR42E2, SEC23B, SEL1L3, SELENOP, SENP8, SERPINA10, SERPIND1, SERPINF2, SERTAD2, SESN1, SHANK2, SIRT4, SLC16A10, SLC16A5, SLC22A16, SLC22A4, SLC22A7, SLC24A2, SLC24A5, SLC25A14, SLC35A5, SLC37A3, SLC39A12, SLC41A3, SLC5A1, SLC5A8, SLC6A1, SLC6A6, SLC6A9, SLC7A10, SLC9A3, SLC9A4, SLC9B2, SLCO5A1, SLITRK4, SMPD1, SMURF1, SNCG, SNRNP200, SOD3, SORBS2, SOX11, SPARC, SPATS2L, SPICE1, SPON1, SPON2, SRI, SRPK2, SRPRA, STAT1, STEAP3, STOX1, STX18, STX19, STYK1, SUCLG1, SUDS3, SULF1, SULT1E1, SURF4, SYNJ2, TACC2, TBC1D14, TBC1D24, TBC1D9, TCF21, TCF7L2, TECTA, TEX264, TF, TFPI2, TGDS, TGM2, THSD4, THSD7A, TIAM2, TJP3, TLK1, TLR3, TMC1, TMC6, TMEM14A, TMEM222, TMEM229B, TMEM255B, TMEM52, TMEM63A, TMPRSS9, TMTC1, TNFSF10, TNKS, TNMD, TNPO3, TNRC6B, TOGARAM2, TOP3A, TOR1A, TRAF5, TRAFD1, TRAPPC10, TRIL, TRIM47, TSC22D3, TST, TTC28, TTC3, TTYH2, TUBAL3, TWF2, TWIST1, TWNK, TXK, UBAP2, UBE2G2, UBP1, UFL1, UGT2A3, UMPS, UNK, UNKL, USH2A, USP42, UTRN, VCAN, VEGFC, VILL, VIPAS39, VIRMA, VKORC1, VNN1, VPS13B, VPS13C, VPS29, VRK1, VSTM2A, VWA2, VWF, WAC, WAPL, WSCD1, WWC1, WWP2, XPO5, YLPM1, ZBTB16, ZC3H12B, ZEB2, ZFAND4, ZFC3H1, ZFP91, ZGPAT, ZIC1, ZMYM2, ZNF236, ZNF423, ZNF462, ZNF516, ZNF555, ZRANB1

Column: pone.0157768.s010.xls-72h_vs_0h_dn_0_6-Gene_Symbol
Genes (594): AADACL4, ABCA13, ABCB11, ABCC4, ABCC9, ABI1, ABLIM3, ACSL5, ACTR3B, ADAMTSL1, ADCYAP1, ADIPOQ, ADM, AFAP1L1, AGPAT2, AHNAK2, AK1, AKAP8, AKT3, ALDH1A2, AMD1, AMER2, AMFR, AMIGO2, AMY1A, ANGPT2, ANGPTL1, ANK3, ANKMY1, ANKRD31, ANTXRL, AQP5, ARG2, ARHGAP42, ARL2BP, ARRDC1, ARSH, ASB9, ASCL3, ASH1L, ATP12A, ATP13A4, ATP13A5, ATP2B4, ATP5MC1, ATP5MF, ATP5PO, ATP6V0D2, ATP6V1C2, ATXN7L1, AUTS2, AVL9, B3GALT2, B4GALNT3, BLVRA, BOC, BPIFB4, BRD8, BSG, BTBD3, C1QTNF6, C2CD5, CA2, CA4, CAB39L, CALD1, CAMK1D, CAPN1, CAPN3, CAPN5, CASP1, CBR1, CCDC3, CCDC40, CCDC80, CCK, CCNG2, CCNL1, CCP110, CD109, CD200, CD44, CD81, CDH19, CDH4, CDH5, CDKL2, CDO1, CDR2, CDS1, CEMIP, CEP170B, CFAP43, CFC1B, CHADL, CHODL, CHRDL1, CHRNA7, CHRNA9, CIB1, CLDN15, CLDN5, CLDN8, CLEC16A, CLEC3B, CLOCK, CLU, CMTM3, CNMD, CNNM2, CNTN5, CNTNAP5, COCH, COL11A1, COL12A1, COL1A1, COL1A2, COL24A1, COL3A1, COL4A2, COL4A6, COL5A1, COL8A2, COL9A1, COMP, CORO7, CPD, CPM, CPN2, CPNE8, CPT1A, CRAT, CRISP2, CRISPLD1, CSF1R, CSGALNACT1, CSRNP1, CSTF2, CTBS, CTSE, CTSS, CTTN, CUTA, CWH43, CYB5R5, CYLD, CYP27A1, CYP2J2, CYP4V2, CYTL1, DCN, DCP2, DCXR, DDX28, DDX50, DENND4A, DHRS4, DIPK1B, DIPK1C, DISP1, DNAH9, DNAJC3, DNASE1L3, DNM1L, DOCK5, DOCK8, DOK7, DOP1A, DOP1B, DPP10, DPP4, DSCAM, DUSP19, E2F7, EDARADD, EDNRA, EDNRB, EEIG1, EFCAB14, EGFL6, EIF4ENIF1, ELOVL7, EMP1, EPB41L3, EPG5, EPHA7, EPHB6, EPHX1, EPS15, EPYC, ERO1B, ESRP1, EXOSC5, EYA2, F8, FABP3, FAM114A1, FAM13A, FAM204A, FAM3B, FANCA, FAP, FAS, FBLN5, FBXO34, FEZ1, FHL2, FKBP5, FLI1, FLNB, FRMD4B, FZD6, G0S2, GAB2, GADL1, GALE, GBGT1, GCAT, GCHFR, GCLC, GGT7, GK, GLA, GLYR1, GNG4, GNL3, GOLIM4, GPM6A, GPR160, GPR162, GPRC5B, GRIK1, GSN, GSTA3, GTPBP1, GUCY1A1, HAPLN1, HBG2, HDAC10, HDAC3, HEBP1, HIGD2A, HIP1R, HMOX1, HNMT, HPCAL4, HS6ST3, HSCB, HSD17B7, HSPG2, HTR1E, HTRA3, HYAL1, IGFBP4, IGSF10, IGSF21, IL15, IL23R, IL4, INPP5J, INTS12, INTS9, IP6K2, IRF4, ITM2C, ITSN2, JAKMIP2, KCTD10, KCTD4, KDELR3, KIAA0040, KIFBP, KIT, KIZ, KLF2, KLF9, LAMA2, LAMB1, LAMB4, LAMC2, LCN8, LDB2, LGALS3, LIMCH1, LOXL1, LPAR6, LRFN5, LRIG1, LRP2, LRP2BP, LRP3, LRRC4C, LRRK2, LRRTM3, LSG1, LSM11, LUM, LY6E, LYPD6B, MAN1A1, MAN2B2, MAP2K2, MAP2K4, MAPK12, MARF1, MAST2, MAST4, MBOAT2, MCTS1, MERTK, METTL9, MFGE8, MGLL, MGP, MMP23B, MON1A, MORN4, MPP3, MRM3, MRPL3, MRPL32, MT4, MTM1, MTMR10, MTMR3, MYNN, MYOF, MYT1, N4BP2L1, NAA38, NACAD, NBL1, NCF4, NEXMIF, NEXN, NFE2L1, NFXL1, NGFR, NHLH1, NHLH2, NID1, NIPA1, NKX6-1, NLGN1, NLK, NMRAL1, NOC2L, NOTCH2, NPLOC4, NPNT, NRBP2, NRIP3, NSUN3, NT5C2, NTM, NTPCR, NUTF2, NXPH3, OC90, OCLN, OGFRL1, OGN, OLAH, OLFML2A, OLFML2B, OLFML3, ORMDL1, OSBPL5, OSGEPL1, OTOA, OTOP1, OTX2, OXCT1, OXSR1, P3H2, PABIR1, PANK4, PAPSS2, PCDH9, PDAP1, PDE3B, PDE5A, PDGFD, PDGFRA, PDHA1, PDK4, PFKM, PIK3AP1, PIK3R1, PITX2, PLBD1, PLEKHB1, PLN, PLOD1, PLXNB2, PLXNC1, PNO1, PNPLA2, PODN, POFUT1, POLR2I, POP5, PPL, PPM1J, PPP1R3B, PPP1R9B, PRELID1, PRELP, PRNP, PRPSAP1, PRR5, PRRG4, PRSS23, PSAP, PSMG4, PTGS2, PTH1R, PUSL1, PXDN, PYGB, PYROXD1, RAB40B, RAB6A, RAC2, RAPGEF1, RASAL2, RASSF2, RASSF9, RBFOX2, RBPJL, RCAN1, RELN, RET, RETSAT, RFTN2, RGL1, RGS3, RGS5, RHPN2, RIPPLY2, RNF126, RNF7, RPAP2, RPE65, RPP25, RPS14, RPS6KA2, RSPH9, RSPO2, RXFP1, S1PR3, SAFB, SALL1, SAMD4A, SBNO2, SCN2A, SDC2, SDR16C5, SDR42E2, SEC11A, SELENOP, SEMA7A, SENP8, SERPINA10, SERPIND1, SERPINF1, SERPINF2, SF3B4, SFMBT1, SFRP1, SHANK2, SLC12A8, SLC16A10, SLC16A13, SLC16A5, SLC17A6, SLC22A4, SLC24A2, SLC25A33, SLC31A2, SLC35E3, SLC35F3, SLC39A12, SLC41A3, SLC4A9, SLC6A1, SLC6A15, SLC6A6, SLC6A9, SLC7A10, SLC7A3, SLC9A3, SLC9B2, SLCO4C1, SLCO5A1, SLIT2, SLITRK4, SMPDL3B, SMPX, SNTB1, SNTG1, SNX10, SOD3, SPATA2L, SPON1, SPON2, SPRED2, SSPN, ST6GALNAC6, STAT1, STIM1, STK10, STK3, STX19, SUCLG1, SUCLG2, SULF1, SULT1B1, SULT1E1, SURF4, SYNGR3, SYNM, TACSTD2, TAL1, TCF21, TCF7L2, TCTN1, TFIP11, TFPI2, TGDS, TGFBI, THPO, THSD4, THSD7A, TIAM2, TIMP2, TJP3, TMC1, TMEM120A, TMEM14A, TMEM178B, TMEM213, TMEM222, TMEM229B, TMTC1, TNFAIP6, TNFSF10, TNKS, TNMD, TOGARAM2, TRABD2B, TRAK1, TRMT61A, TRPC3, TSHZ2, TST, TTC9, TTYH2, TWIST1, TXNL1, TYR, UBAP2, UBN1, UBP1, UGT2A3, UMPS, UNC5C, USH2A, UTP25, UTRN, VCAN, VILL, VNN1, VRK1, VWF, WAPL, WDR1, WIF1, WLS, WWP2, XK, YARS1, YLPM1, ZBTB16, ZDHHC2, ZDHHC23, ZFP91, ZGPAT, ZIC1, ZNF384, ZNF488, ZNF555, ZNF592, ZZEF1
